Paper: PMC7039203
Gene lists read by software from the paper's tables and supplementary files (Rummagene). Names were converted to human gene symbols, whatever the organism studied; row order is not kept.

Column: JCB_201901097_TableS1.xlsx-All_Proteins-Gene_Symbol
Caption: Click here for additional data file
Genes (1787): ALDH9A1, AP2A1, PAICS, GEMIN4, MRPS2, SKIC3, PDLIM2, SUPT6H, VAPA, ALDH3A2, HDGF, LARP1, GNPNAT1, PGRMC1, CUL2, PSMC2, PCBD1, POR, RPL9, DDAH1, TSR2, AKAP8L, DAZAP1, DDX55, SDHAF2, SDR16C5, DLST, TMEM97, CCDC137, CLPB, SEC61B, HMOX2, TMEM201, ENAH, ACOT7, BSG, EIF4B, ERAP1, SND1, WDR43, SNRPF, TRAFD1, TTC27, PDLIM7, TAGLN2, PDCD2L, CHAF1B, XPOT, RBM27, DDX19A, SLC43A3, PALLD, PSMB3, S100A6, OVCA2, RPL36AL, TOMM22, NFIC, SSRP1, BOP1, STK24, IFT25, PSMD3, TPD52, LPGAT1, NAA15, ARPC1B, RPL12, TWF1, MRPL47, OAS3, PTRHD1, RHOA, ERCC2, EIF3B, UGDH, ARHGDIA, RAB35, TRMT1, TXNDC5, PPP1R14B, S100A13, RAP1B, SMAD2, VDAC2, PPP5C, CLTB, AP1B1, TUBG1, GAPDH, RRP1, SEC23B, SRP14, TMPO, ACADM, CKS1B, MYG1, EIF4G1, MATR3, PPA2, EEF1E1, ARPC5L, NAMPT, NDUFV1, PRP4K, DDB1, PSME4, ASF1A, CCT4, SCAMP3, PSMD12, RPS6, MAN2A1, ME1, UQCRB, DCUN1D5, CSDE1, RPL36, ENSA, GBA1, PRPF8, PKP3, ILF3, ANKRD54, RRP15, SAP18, RARS1, IPO11, ATP6V1B2, NUDCD3, XPNPEP3, FKBP10, MTCH1, BPNT1, PRDX2, TRAPPC3, DHX38, NME1, ANTXR1, MKI67, MDH2, PSMD8, TIMM13, DDX17, RER1, ATP1B3, GLO1, PTGR1, HTATSF1, LSM6, MYO3B, SNX1, FSCN1, UBE4B, NXN, GRSF1, GLOD4, PLOD1, SLX9, AKR7A2, IMPDH1, GRWD1, APOE, NOL6, PSMD5, PPP2R5D, CCAR1, CLIC1, OLA1, EIF5B, SEC23A, DDX39B, CSTB, C12orf43, ROMO1, ELOVL5, TSPYL2, SNRPE, ALG2, SRPRB, MAGOH, QRICH1, RPL22, ARL6IP5, STUB1, AP1M1, RTCA, OGDH, WASF2, SNX2, UTP15, PSMD7, SHOC2, GPD1L, ABCE1, NDUFA8, EIF4A2, SBDS, HSPB1, LZIC, PTGES2, DPYSL2, CEPT1, CLTC, KIF12, UROD, ME2, ARHGEF1, CCT2, SUMF1, APRT, NMD3, WDR82, LGALS1, MRPL49, TMEM70, CHRAC1, RBM4, RRM1, DNAJC7, CHMP4B, RPLP0, PHB2, GAK, DERA, ERH, RPL5, TJP1, CCT8, IDH3G, DEGS1, FYN, ACTN2, GOT1, CNIH4, SSBP1, SLC35A4, CCDC86, BAX, VPS4B, PHIP, TECR, MRPL39, GTPBP4, WDR11, ECHS1, SNRPA, PLRG1, RPS6KA3, EFEMP1, FH, SLC2A3, FERMT2, SLC25A6, SFPQ, CCT5, HS2ST1, ODF2, LYPLA1, STAT1, CLIP1, PREP, POLR1C, PSMA1, SLC30A1, NUP93, ZNF207, FAM107B, GSK3B, TMED2, GRPEL1, CDC37, RPL3, TPI1, DDX49, ALG3, SLC25A10, RIN1, GLRX3, SORD, PPP1R7, TRA2B, UTP18, SRP68, CCDC6, MYL6, RRAS, TMX1, LMAN2, RCN2, HSPA14, CDC5L, HNRNPA1, ARMH3, ANXA2, PSMC5, MRPL4, AIFM2, RANBP1, SH3BGRL3, CUL3, DNAJC9, BIRC6, ATXN10, PSMB7, SPATS2L, NONO, INTS3, BCAP31, PSPH, VDAC3, DHX16, EMG1, ARF1, RBM12, ATP2C1, MYO1E, RPS15, CD2BP2, GNAI2, RPS29, RPL8, GFPT1, PSMF1, PACSIN3, KRT3, EXOSC5, COTL1, SUPT5H, AARS1, PQBP1, SSB, PLS3, ECE1, PPHLN1, DCAF13, TMX2, NDUFA9, PACSIN2, CTPS1, MPDU1, SUMF2, TRMT6, OGT, ANP32E, AK1, NDUFS3, COMT, MRPL13, DDX47, MCM7, FTL, RBM10, CTNNBL1, GATAD2A, HEATR1, NQO2, CBFB, DSG2, XRN2, CDC16, TMEM33, SH3PXD2B, APEH, HSPA9, NSFL1C, PAPOLA, TRIM33, MYCBP, HNRNPM, ARPC2, RPL30, GLB1, MRPL11, VMP1, RPS3A, WDR18, MYLK3, PRKDC, AAAS, TLN1, PYGB, GAGE2A, GMFB, SNX6, PCYT1A, RPS15A, LASP1, MEMO1, SEC24A, MYH9, KRI1, SERPINB1, TPM4, SURF6, DPH2, RPL35, RPS14, RPL13, LGALS3, SLC25A11, ASPH, L1CAM, RPL11, GMDS, THRAP3, MDH1, SRSF2, WDR3, PARVA, IFITM3, CERS2, STIM1, SNX5, TES, NUTF2, PRDX4, DUS3L, UBQLN4, PPP1CB, HEATR3, LSM4, AIMP2, VPS45, LAMB1, SMU1, RCC2, MTHFD1, DNAJC21, TSFM, NUDT1, ABCG2, NAA20, MAP2K2, CUL5, ZCRB1, AP2B1, ATXN2L, HLTF, CDC42SE1, IQGAP1, PURA, TXNDC17, WDR1, USP5, LACTB2, TRIP13, PPP2R5E, S100A4, EZR, PCID2, PSMA4, RAB1A, SYNGR2, NEFL, NSDHL, GOLGB1, PKM, USP9X, MBNL1, IGF2BP2, SLC25A17, CD44, CCDC124, GET3, PNKD, HMGB1, DDX5, FXR2, PSMA2, IL18, KLC1, XPO6, LONP1, PGK1, HLA-B, PSMG1, RSU1, AP3S1, KLC2, CNP, ANKFY1, HADH, SET, DNAJB4, LMNB1, NASP, RPS9, SEC61A1, SCRIB, EBNA1BP2, SF1, C1QBP, PTPMT1, PRPS1, EIF2A, UBE2O, SEC22B, SPCS2, NUP50, PDCD6, RCN3, PPIL1, UBQLN1, ADAR, DDX18, PGRMC2, COPS5, SRSF5, NSA2, POP1, ANXA4, PSMA6, TIMM23, SNRPG, COMMD10, PNO1, COX4I1, ESYT1, PEF1, UCK2, PLEC, PAK2, BTF3, ARFGAP1, AIFM1, TMOD3, DNAJB11, RUVBL2, UBR2, CORO1C, ARL3, ILKAP, NIBAN2, PRKAR1A, SNRPD2, VAMP7, WNK1, PMVK, TKT, IPO9, DDX52, TBL2, CLTA, SOAT1, FBXO22, EIF2B4, BLMH, GSTM3, SRRT, BANF1, TARS2, HYOU1, DDX42, CD99, PSMB4, EIF2D, GIPC1, PCMT1, EHD2, UBAP2, SMC3, OGFOD1, AIMP1, PGM2L1, NUP85, UCHL5, UNC45A, RPL23A, PCNA, PPP1CA, GLRX5, NAP1L1, COPZ1, RPL19, NAPA, GTF3C1, CDK4, BLVRA, RAB5C, SLC16A3, FASTKD4, STT3A, ACSL3, CMBL, RNMT, LARS1, UGP2, TMEM214, MARCKS, NDEL1, RAC1, USP24, DSTN, MRPL1, AP3D1, STAT3, YTHDF2, RPS3, DDX50, COPS7A, PEG10, TELO2, CAP1, ATP5PB, PABPC1, ATP2A2, TRA2A, RPS28, YBX1, CYP51A1, ATAD3A, RPL17, SSR4, MGST1, GFUS, GNL3, FLOT2, MCM3, M6PR, RTN3, SUGP2, RNH1, LRRC59, SRRM2, ARPC3, BPNT2, UQCRQ, G3BP2, CSTF3, KRT73, CHMP4A, IPO7, MMAB, UBE2D3, COPS3, FKBP2, UPF1, UBTF, SEPTIN7, UBE2A, DPP3, PSME1, EEF1D, ACLY, UBE2E2, ATP6V1G1, SDHA, FAM50A, PUS7, PIAS1, PPIB, TRIM47, GYS1, PAIP1, CDKN2A, UQCR10, PSMB5, EFHD2, MTFP1, RCC1, BUB3, ANXA6, CAMSAP2, RPL31, RNF114, HNRNPF, CAPNS1, COX6B1, NUP88, DAG1, HADHB, COPS2, RDX, TFRC, PIP4K2C, ATP5F1B, ADRM1, CNBP, VIM, UFC1, TIPRL, ZFR, WDR77, NOMO2, SMCHD1, CDC42, PRMT5, SGTA, PDXP, PDCD4, IMPA1, TMED5, POLR2B, RPL14, RFC2, GMPS, PHF5A, DDX56, RNPS1, NT5C2, CARM1, TTLL12, HMBS, AASDHPPT, DCAF7, RCN1, SDCBP, TPP2, NDUFB11, MTCH2, WLS, RACGAP1, NUDC, NCEH1, FRK, CAPRIN1, HNRNPAB, TUFM, RPL18A, PEPD, ETFA, NEMF, SP1, PSMD11, RALY, SEC61G, UBQLN2, THEM6, BLVRB, NACA, EIF3E, FNTA, CEBPZ, MRTO4, PPP6C, ESD, DNAJA1, LIFR, RUVBL1, SRSF1, RPS21, RPRD1B, STIP1, ADSS2, DHX15, POLR2E, ALDOA, MPST, ARIH1, ERLIN2, PELP1, CAPN1, SYNCRIP, PA2G4, ATG4B, TBC1D13, PFKP, CCT6A, EXOSC7, HSD17B4, EDC3, RETSAT, SMARCE1, ERGIC1, AP2M1, DDX27, NUP43, DBI, SMC1A, ECHDC1, SYMPK, MBD2, SCAMP1, STRAP, VKORC1, RAD23A, RAB2A, MIF, RPL35A, CNPY2, ZC3HAV1, DNAJC8, DIABLO, VCL, DAXX, SCAF8, ANXA5, RDH11, PCYOX1, PDE12, NUDT5, PPOX, LDHB, GDI1, RWDD4, DNAJC11, NOP9, EIF2S3, YTHDC2, OXCT1, NUDT21, HINT2, ITPR1, HDLBP, ABCD3, PLOD2, MTA2, TUBB6, ABCF3, ACAA2, NANS, GPS1, ALYREF, TFCP2, PDIA6, PPP4R1, ATP1A1, EIF2B3, G3BP1, TPM3, NIF3L1, GCLM, SMARCD1, NOC2L, RPL10, PSME3, GNPDA1, NAA25, CAT, PLXNB2, SUPT16H, EIF4E, DNAJC2, SSR3, HNRNPC, SBNO1, PSMB6, LRRC47, RBM25, MPHOSPH8, DDRGK1, PRIM2, EIF3C, BRIX1, CARS1, CD320, RTF1, YARS2, CPT1A, PSMA3, ALG1, DDX23, GANAB, DDX21, ANAPC4, AHCYL1, MCAM, EIF3D, RFC3, MPG, SUGT1, TEX10, DNTTIP2, HNRNPR, THUMPD3, LMNA, SRSF7, RPL27A, PAFAH1B3, POLRMT, HNRNPL, PGP, CCDC97, ECPAS, H1-10, CAB39, PLOD3, COMMD2, SORBS2, TRIP6, COPS4, SCO1, MRPS35, ASS1, SFXN1, RBM39, RPL6, TAF9B, TRMT10C, KPNB1, SNTB2, SIN3A, SMARCC1, LAMP1, DHX29, MACROH2A1, CSTF2, SNRPB, CTTN, MCMBP, FIP1L1, RPS16, ILF2, DCUN1D1, MRPS34, SEPTIN9, NECAP1, EXOC7, DCPS, DDX54, PSME2, SEPTIN10, CYC1, MFAP1, GMPPA, RPL13A, TMEM165, MAT2A, SLC4A1AP, TMEM50A, LTV1, HSP90AA1, RPS25, SOD1, UTP20, SLC75A1, RAB5A, EIF3F, ACTL6A, GOLPH3, CPSF7, RAN, ANXA1, CHTOP, NOL10, BCLAF1, HSP90B1, GNB1, TSSC4, OGA, GAPVD1, GORASP2, NNMT, HSPD1, TMEM205, PRPSAP2, ELP2, TUBA1A, RBBP7, NDUFS5, GATAD2B, UBAP2L, BRI3BP, GNG12, VAMP3, NUP153, RPL23, TRIM29, NARS1, ARF4, MACF1, RBBP4, FADD, SFXN3, CDK2, RPS5, GRHPR, MGST3, ST13, LYSMD2, DYNC1LI2, GEMIN7, CCDC43, ETHE1, MTOR, OXSR1, ARPC4, GFM2, POLR1A, ACO2, DRAP1, NHLRC2, PSMD4, MRI1, HSD17B11, GINS1, SFN, B4GALT1, SHMT2, CFL1, MCM2, VPS35, TMTC3, KARS1, EIF6, FKBP1A, ZNF598, SLC25A22, AHNAK, HPCAL1, IDH1, PPP1R2, FIS1, PGM1, SERPINH1, GSPT1, GAA, CEP43, COPS6, MRPS22, BZW1, LAMP2, APOBEC3C, MSN, IDI1, TSN, OSBP, EIF5A, DOLPP1, VASP, YWHAH, COPB1, CTPS2, GINS4, PSMG4, HSP90AB1, HLA-A, LIN7C, VPS16, VRK1, TRMT1L, IARS1, VDAC1, MAPK14, ATP5PO, PCYT2, LRPPRC, IDI2, PRPF31, MRPS9, PUF60, SAMM50, DHX9, DRG2, CDV3, PFKM, LMNB2, RAD50, NOP16, CDK5RAP3, THOP1, IMPDH2, SLC3A2, PES1, GNE, CASP7, CAPZB, FTH1, EGFR, RPS18, SHC1, CAD, UTP14A, RPS2, PFDN2, RAB15, PLIN3, HNRNPA2B1, SPR, PDCD11, PPP6R3, PSMA7, PDAP1, NAP1L4, CD63, PABPN1, PRPSAP1, SERBP1, SNX3, NEK7, SUMO1, RAB34, ANXA11, JUP, GTF2F1, RAD23B, DFFA, ATP5MF, CCT3, RPS27, MTHFD1L, CHLSN, EDC4, PPP2CB, LIG1, NAE1, SLC25A5, FEN1, PABPC4, VCP, DDX20, NUP155, TXNL1, RBM28, GTPBP1, PSMD1, FLNA, ZFP91, CELF1, INF2, SF3B5, PPIF, PTK2, PPIH, CDC123, CLIC4, CIAO2B, HNRNPA3, PPID, YAP1, SLC1A5, DNM2, ICAM1, NES, EWSR1, EMC3, CYRIB, FARP1, EIF1, MAGT1, ARMC6, CLPTM1, SLIRP, SNRPD1, CDC50A, CD59, DNM1L, ELMO2, TUBB2A, NTMT1, ATP5MG, NOB1, MBD3, RPL34, CSE1L, YWHAE, TBCB, ACTR1A, DDX31, PPT1, RBM3, NPLOC4, MAT2B, CSNK2B, CDIPT, MRPS31, FN3KRP, EXOSC2, C8orf33, CCT7, LRWD1, RPL15, COMMD9, DLAT, EIF2S2, CLINT1, EDF1, CYCS, HAT1, RRP12, PTBP3, SLC2A1, LRRC40, CANX, DPM1, PSMA5, IGF2BP1, COPG2, NDRG3, EIF3G, TARDBP, TOE1, PARK7, ITGB1, PDLIM1, DYNLRB1, EP300, LYRM7, RHEB, GCDH, NCAPG, ANAPC7, RANBP9, PRDX5, GTF2I, VAMP8, NCBP2, ATP5F1A, RPP25L, SEC11A, NUDT2, PGAM5, PITPNA, CS, UBE2L3, CRYZ, DDT, CPSF2, BKGD, MFN1, SEC31A, SDHB, SCYL1, ACO1, SHMT1, S100A11, TFG, RAVER1, TCP1, ETF1, YY1, RAB10, TUBA1C, ATIC, DPM3, BRD4, TYMS, TOP2B, RPS23, PTDSS1, CRABP2, HPRT1, NDUFAF2, RAB31, RPL7, YWHAQ, RRP9, SON, TXLNA, EIF2B2, PEA15, RPL10A, RPLP2, GPAA1, GGCX, PRPF19, IFT27, ACAD9, COQ9, PSMD9, SERPINB6, NUP160, RPSA, SARNP, NOP2, PDIA3, GPRC5A, CUL1, MAD1L1, RPL26, PSMB1, PITPNB, NUDT4, LUC7L, DPY30, TOLLIP, TXNRD1, H2BC26, DCXR, LANCL1, MOV10, CPSF1, MICOS13, RTN4, TXLNG, VPS18, ILK, SRSF3, AP3B1, MPHOSPH6, RO60, LBR, EIF4H, RECQL, HNRNPU, AGL, IMP3, DR1, CSTF1, RFC5, LMO7, LETM1, GBF1, EIF3H, H2AC21, RFC1, MLH1, NLE1, ANP32A, GFM1, GNA11, PARP1, EXOSC10, EIF2AK2, NUCLEOLIN, PAFAH1B1, LDHA, LPP, TIMCC, RPS27A, DAP3, YARS1, WDR36, HMOX1, CAST, NTPCR, NUDT16L1, KTI12, MRPL44, ATP1B1, CMPK1, RPL18, TIMP3, CASP3, NPM1, PXN, DNAJA2, HPD, AHCY, ZC3H15, RPL27, FASN, RAB1B, CPNE3, CACYBP, MOB1B, UQCRH, IGF2BP3, RPS13, BCCIP, TM9SF2, DESI1, FARSB, WARS1, WRAP53, TUBB, SLC16A1, PFDN4, SLC25A4, RBFOX2, PPM1G, AK2, LPCAT1, RBX1, RPL36A, TM9SF4, TRMT112, HEATR6, UBE2M, HSDL2, ACAT2, BAG6, DBNL, MRPL9, SCAF11, KHSRP, PRDX1, SNRPD3, SH3GLB1, NUP205, TIMM8B, LRRC58, MT-CO2, RALA, AIP, TNPO1, NDUFS8, EMC8, TOMM40, TNPO3, EIF2S1, HNRNPUL2, FUBP1, DNAJC3, PNPO, KRT7, CFL2, CUL4B, TMED1, SKP1, LSM14A, FKBP4, ARL6IP1, P4HB, MMS19, CTSZ, LTA4H, RIOK1, ATPAF1, LIMA1, ATP5ME, SELENBP1, PRDX3, TAP2, EXOSC3, EEF1G, KRT1, PGD, PC, ACTR2, FUBP3, SCFD1, NDUFB4, METTL13, GNAS, ARHGAP1, CHORDC1, USP28, ALPP, NUCB1, KRT18, GSTO1, CIAPIN1, PSMC4, YKT6, LAP3, PPP4C, ATL2, IRGQ, UQCRC1, YWHAB, IFRD2, NUP210, CALR, TOMM20, U2AF2, PURB, POLDIP2, SPTLC2, ACSF3, FUS, ACOT9, GPKOW, WDR75, NMT1, PPP2R2A, SART1, GID8, COPS8, OSTF1, AARS2, CORO1B, CTBP2, EPRS1, TP53BP1, TSR1, PTRH2, PRPF4, LONP2, KIF2A, CKB, STOM, NT5DC1, UBE2G1, MORF4L1, CSK, GPD2, TUBB4B, DIMT1, PLD3, NUP107, HNRNPUL1, ATL3, CALU, DAD1, MMGT1, SEH1L, PTGES3, STX8, EIF4A1, EEF1A2, AHSA1, RBM26, ANAPC1, ABCD1, SURF4, EBP, RPL32, KRT12, RPS12, SUCLG2, NOP58, HNRNPH1, AATF, NDUFV2, WDR4, NOTCH2, ARPC5, EEF2, NT5DC2, PRSS56, SPTLC1, RRP7A, SLC39A10, SRI, HSPA8, OTUB1, JAGN1, ARPC1A, PTBP1, DDOST, PATL1, PIR, PRPS2, RPS20, PHAX, SEC24C, ABCF2, CDK1, MAPK1, ECI1, ACP1, EEF1B2, CD55, ATP5PD, PPME1, EML2, KIF4A, DUT, RPL21, UBA1, HP1BP3, TOP2A, RRP8, FANCI, TCOF1, GPN3, PRKCSH, JMJD6, ERP29, MRPL15, TRAP1, GNL1, LSM3, MTA1, YWHAZ, ANXA3, UBE2T, MRPS28, UBXN7, TOMM6, SLC25A3, KHDRBS1, XPNPEP1, SLC7A5, DNAJB12, NHERF1, IPO5, PSME3IP1, PPA1, MYBBP1A, IDE, PDCD5, STT3B, PARD3, EIF3L, MAGOHB, PTMA, RAP1GDS1, SEC63, TAF15, KPNA6, MKRN2, GOT2, SH3GLB2, PCBP1, EIF3K, CIAO1, CFDP1, CKAP5, NCDN, UBE2V2, DHX30, CTSC, ECI2, TCEA1, RPL38, COPE, STX4, MCM5, PGLS, RPN1, HNRNPH3, PSMD2, CLNS1A, DRG1, GALK1, AP3M1, MPZL1, MTDH, PNP, MRPS23, NDRG1, AP2S1, HSPA5, PDCD6IP, RTN4RL2, HSD17B10, GPATCH4, CDC23, PFN2, COX5A, HSDL1, TOR1AIP1, PPIA, GTF2B, MRPL46, USP8, NDUFS2, SF3A2, SF3A1, IRF2BP2, WRNIP1, HARS1, CNOT1, RPS24, FLII, ACAT1, ELAVL1, FTSJ1, ATG3, PGM3, CAPG, ACBD3, MRPS16, VBP1, TOMM7, BZW2, COMMD3, PCBP2, DYNC1I2, RPL7A, EHD1, PHB1, USO1, SRM, PYGL, SH3GL1, RRAS2, CLPX, DCTN1, ECH1, NSUN5, CNNM3, NGDN, NCAPD2, KPNA3, GOLT1B, NDUFB10, LRRFIP1, ASNS, VPS4A, CLPTM1L, RBM12B, GPI, EXOSC4, ACTN4, RPL28, TIMM50, NSF, ANP32B, PPP1R13L, PEBP1, AKR1B1, FAF1, UPF2, PSAT1, EIF3M, SNRPB2, NIT1, APMAP, PDCD10, AGPS, SUB1, COX7A2, CHCHD3, GOLGA4, APOO, CAPN2, TMEM126A, TIMM8A, PPP1CC, DEK, DKC1, UBR4, GDI2, MAP4, DLD, ELP3, BAIAP2L1, ATP6V1C1, TRIM25, GTF3C4, PAWR, CRTAP, RBMX, TBC1D4, RPL4, BMS1, NIP7, RRS1, ATP5F1C, SMG9, PRKACB, NUDT9, SLC30A7, SNRPA1, EIF4G2, TRIM28, ATP5F1D, POLDIP3, TUBA4A, BUD31, RPS4X, DNAJA3, ACAA1, AP2A2, HNRNPA0, UTP25, PUS1, RPL24, SRSF9, MCM6, NIT2, NUP188, NAGK, GNAI3, TUBAL3, CYB5R1, EEF1A1, RANBP3, EXOSC1, NOL11, NLN, BAG2, WBP11, SNRNP200, PFKL, BTF3L4, EIF4G3, KNTC1, NDUFA13, HCFC1, MRPS18B, ARCN1, SIGMAR1, RPS19, KDM1A, PAGE1, NHERF2, CLPP, KPNA2, PRDX6, TARS1, HSPA4, G6PD, INPPL1, POLE3, TASOR, ACTB, PSMC6, ZWILCH, PFAS, UHRF1, CAND1, RPS19BP1, TENT4B, NUDT3, NUP35, FASTKD2, WTAP, KPNA4, IDH3A, PDIA4, PHGDH, PFN1

Column: JCB_201901097_TableS1.xlsx-Lyso_Only-Gene_Symbol
Caption: Click here for additional data file
Genes (56): VPS18, VPS4B, CLTC, RAB5C, RAB2A, ATP6V1B2, PCYOX1, CLTB, LAMP1, GNAI2, CLTA, ARF1, AP3D1, FLOT2, DNM2, AP1B1, AHNAK, CTSC, VAMP7, SUMF1, MTOR, M6PR, PLOD1, GOT1, ANKFY1, PLD3, ANXA11, GAA, CAT, TMEM97, ATP6V1G1, TXNDC5, GNA11, NAPA, GLB1, NSF, ECE1, WDR11, AP3S1, CD63, GBA1, VPS35, AP3M1, ATP6V1C1, PRDX6, ASS1, HSPA8, CTSZ, GNB1, AP3B1, USP5, VPS16, GNAI3, LAMP2, AP1M1, PPT1
